Paper: PMC5702123
Gene lists read by software from the paper's tables and supplementary files (Rummagene). Names were converted to human gene symbols, whatever the organism studied; row order is not kept.

Column: 12917_2017_Article_1281.nxml--Gene_symbol; 12917_2017_Article_1281.nxml--Reference_gene; 12917_2017_Article_1281.nxml--Primary_tumors_tissues; 12917_2017_Article_1281.nxml--Unnamed_2
Caption: individually. A higher absolute M value indicates lower expression stability and vice versa (Table **4**)  Reference genes ranked based on their expression stability, M, in canine osteosarcoma primary tumors and cell linesGeneHNRNPHRPS5B2MRPS19GUSBHPRTGAPDHRPL8SRPR
Genes (8): B2M, GAPDH, GUSB, HPRT1, RPL8, RPS19, RPS5, SRPRA
